Paper: PMC11980960
Source: Rummagene, which extracts columns of genes from supplementary tables. Genes are given as human symbols even where the study used another organism, and not in the table's order.

Column: LARY-135-1777.nxml-TABLE_II-Molecular_Diagnosis; LARY-135-1777-s002.pdf-0-Gene_1
Genes (7): USH1C, USH2A, MYO7A, CLRN1, WHRN, CDH23, ADGRV1

Column: LARY-135-1777-s002.pdf-0-Gene_2
Genes (5): ADGRV1, CDH23, MYO7A, USH2A, USH1C
